Source: Rummagene, which extracts columns of genes from supplementary tables. Genes are given as human symbols even where the study used another organism, and not in the table's order.

Genes (253): FAT1 DPP9 HTRA1 ETS1 GSK3B NLRX1 PRDM1 CASP3 TRAF6 SMIM1 MAPK11 H2AC14 CHMP2B HDAC6 H2BC17 TLR3 H2AC4 CPTP H4C9 H2AC7 IL17A PYCARD H4C1 CXCL8 DPP8 STAT2 IFI27 CHMP4B H2BC3 FGF5 H4C5 CEP55 GJA1 EEF2K FPR2 H3C14 ELANE ANXA1 MLKL H3C6 H3C10 FOXP3 CHMP4A H3C8 TXNIP DDX3X USF2 GSDMC H2BC9 NEK7 NLRC4 IKZF1 DNMT3B CASP4 CHRFAM7A PGF H2AC18 H2AC6 H2AZ2 SNRK VDR PAK2 H3C12 NLRP1 DNMT3A TLR4 CARD8 CTSV GNA15 CHMP3 IL1B RBBP4 H4C8 EZH2 IFI16 NFKB1 IKBKE VEGFA POLA1 FOXO3 TET2 SESN2 H2BC6 HMGB1 H3C11 APOA1 IRF3 ICAM1 SLC30A7 H2BC4 USP14 CD274 H2AB1 POLA2 NLRP6 TRIM21 H4C11 GSDMD CITED2 AIM2 FGF21 GZMA PTGS2 SNIP1 H3C1 H2AC20 UTS2 SUZ12 GSDMA H2BC15 H2BC5 PRIM1 SNRPN MAP3K20 MST1 STK4 APOE TRIM25 TP63 CTSG EPHA2 SYVN1 MEFV TPM3 H3C7 IL18 TNF ELAVL1 YTHDF2 CASP6 H2BC13 TIFA CHMP7 H4C12 NLRP9 USP25 UBR2 TRIM24 CHMP4C AGER NFE2L2 H2BC14 GSDMB H3C2 SIRT1 RBBP7 PTPN11 H4C4 H2BC12 SIGLEC15 IRF1 IKBKG MPEG1 CEBPB TREM2 MAPK14 PPARG STAT3 CASP8 TFAM H3C3 CDK9 BSG PRMT5 SLC16A4 H4C15 H2BC7 NAIP CRTAC1 IL32 ATP6AP1 H2BC10 CASP7 ATG5 EED MMP1 SMC4 H4C6 H2BC8 H2AC19 RBMX TLR2 H2BC26 CHMP2A IL37 RNF103-CHMP3 NDUFA13 DHX9 GZMB TSLP TREM1 APIP ZNF532 FMR1 PRIM2 H3C15 BAX H4C16 SDHB DNMT1 BRD4 CHMP6 INPP5D H4C2 H2BC1 H2BC21 PRF1 TP53 GBP5 H2BC11 H4C3 H3C4 GSDME P2RX7 HDAC2 CASP5 BAK1 VTN SETD7 PIF1 IRF2 MALT1 ZDHHC1 H2AJ ZBP1 IRF9 PINK1 NLRP3 H4C14 IL1A ABL1 H3-3A PCSK9 KIF23 UCP1 METTL3 NEDD4 CYCS H2AX PKM H3C13 H4C13 LOC102724334 SEZ6L2 CASP1 STING1 SQSTM1 GBP1 H3-3B PTX3 TNFRSF11B GATA1 H2AC8
Column: Table2.xlsx-PRGs-Gene_Symbol

Genes (38): ZBP1 MLKL FPR2 CXCL8 IRF1 GNA15 ICAM1 SETD7 PRDM1 CTSV GJA1 CD274 CASP4 NEDD4 GBP5 NLRP6 IL1A H2BC14 ANXA1 TREM1 SLC16A4 TIFA TLR4 PPARG GZMB PTGS2 CEBPB HTRA1 MMP1 IFI16 H3C11 IL1B CEP55 CASP5 TNFRSF11B STAT2 CASP1 MST1
Column: Table4.xls-deg_pyroptosis-Unnamed_0

Genes (15): MLKL HTRA1 GBP5 MST1 TREM1 CXCL8 IRF1 STAT2 CASP1 PRDM1 MMP1 H3C11 TIFA CEP55 ZBP1
Column: Table5.xlsx-Sheet1-LASSO

Paper: PMC11865233
